Source: Rummagene, which extracts columns of genes from supplementary tables. Genes are given as human symbols even where the study used another organism, and not in the table's order.

Genes (318): VEGFC CYP26B1 MMP10 TOP1MT FADS3 SDK2 ALDH1A1 KRT16 IGF2BP2 FHL2 NT5E IL1B TTC7B FBXL16 CDC42EP3 F2RL1 ANGPT2 TGFB1 POPDC3 PLEK2 DCUN1D5 ARHGEF26 PHLDB2 SIRPA SNAPC1 GALNT18 BNC1 FERMT1 CSPG4 EIF5A2 CLDN10 FSTL3 FOXD1 PAX1 SLC16A1 BMPR1B CRACDL PGCKA1 MEIS1 RNF217 USB1 SHISAL1 ITGA3 CARD10 TMT1A CLYBL FOXA1 BMP7 SEMA3C ALDH5A1 MB21D2 FBLIM1 MTCL1 PLS1 EPB41L4B GPR39 MSANTD3 ATP6V0E2 SLC25A23 PLEC SOX2 ITGA5 GFRA1 LAMB3 SH2D5 FLRT3 SERPINE2 RAB31 SNX31 SUSD4 IL6 HMGB3 STC1 KRT6B CYP4F12 ANKRD6 MAGI3 COL4A5 PTPRZ1 MYO5C COL27A1 RAB32 FJX1 POU2AF3 CD1C SPRY4 SPATA18 KRT15 LPAR3 NANOS1 C6orf141 COL13A1 MANSC1 PYGL PBX1 CYP27C1 MYO10 SCIN RBP1 AGRN GALNT6 PFN2 MICAL2 GATM GPR153 CDKN1A NEK6 CYP4B1 TCP11L1 GABRP TSTD1 PAX9 DNMT3B SLC29A1 CHCHD10 BMP2 RRAGD SIK1 CAV2 LPIN1 CDH3 MYO1B CLU WDR54 GJA1 MET LRRK2 CX3CR1 MMD TNFRSF11A GSDME ALDH6A1 ENAH GNAI1 SERPINE1 ITGB4 MEX3D OGFRL1 NEFL MT2A IRS1 FAM117B ZNF493 SVIP PLLP NOCT PTHLH XPR1 KRT19 DENND2D MT1X AFAP1L1 TGIF1 FAT1 EPHX1 TNC SLC28A3 PTGS2 LPCAT1 CXCL2 ACP6 CFAP251 ITGA6 HMGN5 ARSJ NSUN6 CXCL6 STC2 DAPL1 MYB CYP2E1 PROCR FAM3B NAV1 PCDH17 PLAUR SLC1A1 DUSP10 ANO1 PDGFA CLGN TCEA3 COL17A1 NFIL3 SNAI2 ARTN PLAU DUSP6 TPBG PPM1L GNE SLC2A1 LTBP1 ADM LAMA3 HAS3 ERRFI1 IGFBP3 PANX1 AFAP1L2 PPP1R14C CD276 CXCL3 PDPN IDNK LIPG HOMER3 MECOM EPHX2 TTPAL CHPT1 FRZB GMDS SLC38A5 CA2 LIFR GPR68 STON2 B3GALT5 DCBLD1 ROBO2 TNS4 FMNL2 MAN1C1 PFKFB4 UBASH3B CTSL BCL11A HTR7 IKBIP DCBLD2 TGFBI COL4A6 STRIP2 LAMC2 KRT75 PI15 GCNT2 GPD1L C1orf115 LDOC1 LARP6 CAV1 IL24 TC2N THBS1 CYP2R1 RGS20 PLAC8 SMOX SLC27A2 S100A7A PXN SLC9A9 FXYD5 RTTN SLC39A14 HOXD10 ZNF114 MMP3 C3orf52 NETO2 CYP27B1 TENM2 EPB41L4A P3H2 MMP1 ABL2 FAM221A TLR5 SLC39A4 PDLIM7 AJUBA ACTN1 IL11 GOLGA7B SPHK1 FEZ1 RTKN SLC7A8 DSG2 SMTN GKAP1 SIM2 PTN TREM1 TEAD4 MT1F ACKR3 KRT14 FSCN1 MYLIP KCNJ15 HMGA2 HACD1 KLF7 HLF SLC16A14 CXCL5 FST TMTC2 AMIGO2 CTSV NDRG1 GALNT12 RHOB FOSL1 COL7A1 ECHDC2 ILDR1 VMP1 CYP4X1 CEMIP2 EYA2 TREM2 CDK6 TNFRSF12A DLX1
Column: DataSheet_1.xlsx-turquoise-Genes
Caption: OSCC was the green module ( Figure 2C ), which contained 257 genes ( **Supplementary Data Sheet 1**)  Genes in the green module for TCGA-OSCC dataset  Click here for additional data file

Genes (257): RASGEF1A PTPRH DKK1 DHCR7 ANO1 USP2 UGT8 NDC80 BMAL2 SLC22A1 DMRTA2 ASF1B PROCR NUSAP1 RAD51AP1 GCLM B4GALT4 RRM2 BUB1B FST HBA2 RHPN2 APOBEC3B SLC29A2 MT1H OSR2 CDCA8 GRIN2D PRC1 MYBL2 SLC6A8 CPNE7 DUSP9 GSR KIF20A IGF2BP3 WNT3A SCD5 IRX2 CDK1 IQANK1 HAP1 CTTN TRIB3 SLC52A1 H3C10 E2F1 CPT1A CDC6 TRPV4 CBX2 UBE2T GJA3 RMI2 JADE2 TFPI2 DHRS2 CGAS KIF2C PADI3 LMNB1 IQGAP3 CCNA2 TK1 ECT2 KIF4A NRG1 RIBC2 CYP2S1 SACK1D VEGFA CLSPN NCEH1 TROAP TSPAN13 RFC4 CDC25B EPCAM GABRE C1QL1 PBK PRIMA1 CDCA7 NPNT FGFR4 CDT1 PLEKHG4 HORMAD1 NETO2 HS6ST2 SLC15A2 PTTG1 TPX2 PLCXD2 ACAT2 UBE2C WNT9A CDC45 TYMS FOXRED2 HMGA2 PLAC1 RCOR2 DNMT3B ABCC1 H2BC12 PLK1 GCLC SPC24 PLPP2 HPDL PTH2R ATAD2 MLF1 ABCC3 ANLN CEP55 PROSER2 KRT18 SAPCD2 TMEM200B MKI67 GTSE1 LHX2 ZIC5 CCDC190 KIF23 CA9 KIF18B CKAP2L ARHGEF35 MELTF SLC35F3 HOXC10 KIF14 ZIC2 ETV4 HLTF IGF2BP1 SOCS1 FAM241B B3GNT3 HOXB7 IGF2BP2 PABPC1L ARHGEF16 UBE2S PRR11 CENPA ABCC5 NRIP3 HOXA10 FOXM1 DNER CCNB1 RPP25 PSAT1 DLGAP5 H2BC9 RPL39L CLMB PKMYT1 CABYR PGGHG CENPW CIDEA ORC1 ZNF114 LY6K PNCK MELK CDCA5 C1orf226 WDR54 H4C9 NUF2 H2BC11 PPFIA1 TFRC PC FADD HJURP H4C8 PCSK9 FAM111B BIRC5 MAPK15 ANXA10 MCM2 TXNRD1 HMMR CENPF SLFN13 IGSF9 HOXB9 CCNB2 RECQL4 ANKRD33B SLCO1B3 SMC4 ASPM MISP CFAP251 SCD CDC20 CDKN3 ALCAM ADA NXPH4 MBOAT1 ERVMER34-1 KIFC1 LEMD1 KREMEN2 TDRP AURKB RTN4R CMBL DTL NRARP ARL9 FGF19 HR TOP2A NEK2 BIK GALNT14 LTO1 AURKA HOXD10 HOXD13 SHANK2 STEAP1B IRX4 CTNNAL1 UHRF1 PIMREG E2F7 LRFN4 CKS2 PLS1 MT1G NCAPH MYEOV C12orf75 TRIP13 HOXD11 CCND1 PMAIP1 PANX2 DRC9 BUB1 KCNS1 S1PR5 RASL11B FSCN1 H2AC13
Column: DataSheet_2.xlsx-green-Genes
Caption: OSCC was the turquoise module ( Figure 2D ), which contained 346 genes ( **Supplementary Data Sheet 2**)  Genes in the turquoise module for the GSE30784 dataset  Click here for additional data file

Genes (2380): RBP7 CDC7 ARHGEF4 AOX1 NEFL TNFAIP6 TNC STRIP2 LAYN ZWINT TSPAN8 IFI44L HOXC6 HHATL JPH2 CBLB DPY19L1 LTBP2 NEK2 PARM1 LAPTM4B GANAB CBX3 NR4A1 ECE1 FAT2 AMIGO2 SLC34A2 CXCL10 C12orf75 RACGAP1 MAGEA6 PAEP NIPSNAP3B PARP14 ECRG4 NRG1 DCLRE1B F2RL2 NEMP1 CENPW TMEM263 CTNNAL1 POU3F1 PILRA TOR4A OSMR MAML3 CALHM6 AHR ZFP64 DRC9 MYRIP AIM2 EN1 PPARG CBLC MTHFD1L ID3 CAMK2B ETS1 KLHL5 SLC44A1 AGRN LRRC39 AURKA PDCD1LG2 ARSJ PRR11 FOLR3 CIDEA DNASE1L3 CDCA4 ADAM10 FIRRM PPP1R14C IL15RA ADH7 SYNGR1 DNM1 ENPP4 DDIT4 LCE1F CDKN3 DBNDD1 TNFRSF10B MCM7 CAVIN1 CENPA JADE2 SORBS2 HOPX INHBA CGNL1 ADAMDEC1 CRYAB ANKRD2 SERPINB11 HEPHL1 ZBED2 TLCD4 ANO5 JPT2 TNNC2 FAM107A AUNIP COL4A6 AJUBA GOLT1B SVIP AMOT FOXE1 HPS3 SHKBP1 AGTRAP KRTAP3-1 TRIM21 TMPRSS11B CCNB2 TTPAL DCBLD2 AKR1B10 BPIFA1 RTP4 CLSPN CTPS1 DONSON CCL5 SCG5 KLHDC8A FABP5 EPB41L4A CGN RNF150 RCE1 APOL2 COL3A1 CDCA2 PRR15L SLC25A32 NCAPG2 GPX8 LPCAT1 KCNK1 TCP11L1 GPRC5B CMSS1 IL4R C7 EPHB6 PDCD10 COL18A1 EMP3 ASB10 LTF TNFRSF25 SPRR4 EVA1A B4GALT4 TMEM45B SCEL ARL6IP1 CPA6 ADPGK H4C8 LAMP3 NRM BARX2 SPOCK1 PRIM1 IL33 MAB21L4 ZIC2 AQP7 SCRN1 DMBT1 CTTN H2AX NUAK1 PDGFB COL22A1 SLC1A4 GTSF1 HLF TNFSF9 CDC6 DSC3 VSIG10L CH25H MAN1B1 CTSZ ADH1C MLIP SIGLEC12 RASD1 TREM2 ADAR APBB2 SLC75A1 STK10 EIF3B KAT2A ASPN EVA1B NGF PPP2R2C MOB3B CDK6 TMEM200B PIGR MYL3 CLSTN1 HLA-A PRUNE2 NCLN IGFBP3 CLDN4 SQLE MXRA8 KRT13 CLCF1 CYP4F22 CASQ1 CDC25C ARPC1B PTPRK NCS1 POLQ KRT33B SDC1 RPS6KA4 CXCL17 PHGDH DEPDC7 GFRA1 SIAH1 NUDT11 SLC7A2 SH3PXD2B MUC7 TNS4 SYNPO2 PCSK9 ITGAX TACC3 ABCC5 NCF2 TNFRSF18 CCDC24 CDH13 CSGALNACT2 ACTN1 TAP1 HAPLN3 WDR91 ECE2 EBNA1BP2 NOP2 MYO10 WDR53 CDC20 ZNF853 COL13A1 SLC25A4 MACC1 VMP1 KYNU COL6A3 NPL SACK1A MIS18A WFDC12 RIN2 CFD DEFB1 EPHX2 TMPRSS11E NDRG2 S100A7A DDX60L BMP2 CPNE1 H2BC12 INF2 FERMT1 CMPK2 TNFAIP3 HLA-B CXCL14 MEIS3 TPBG KLK5 NRAP GNG7 STC2 COL5A1 TMEM213 HSPB6 CES1 IGF2BP3 CTSC CCM2 DERL1 CD151 CENPQ CMYA5 CELSR1 TMEM106C MGST1 TWIST1 SLAMF9 CHST3 TMEM38A RDH16 PPP1R3A UHRF1 SP110 RMI2 FMNL3 EDNRA TBX18 C2 TK1 ANXA9 CBX1 SDK2 TRDN U2SURP ADGRG1 TREM1 CASP14 RNASEH2A ACD SHOX2 TFAP2E NOX4 UBXN7 DIP2B STX2 BATF2 HBB ARTN ITGA6 BID APP TRARG1 GABRP PPP1R9A MISP SLURP1 LMF2 NASP PPP1R14B CRABP1 STRIT1 IGSF8 RHBDD3 MYH9 ATP6V1C1 NSUN2 SLCO1B3 TRIM54 IBSP GPRIN1 ESM1 MYBPC1 RPS6KA1 DSC1 MYOC NDOR1 MYPN CFL1 PANX2 IGFBP7 GLIS2 STC1 SHC1 TMEM44 BPIFA2 PERM1 MYOZ2 EGLN3 RASGEF1A KDELR3 YDJC MMRN1 DSE YKT6 RNF152 MMP9 CARD10 FABP7 PRAME DPF1 MYH2 IFIT1 C1QL1 NNAT HK3 MICAL2 IFI6 FGF7 CELSR3 EIF4EBP1 SLC5A8 GSTA1 XYLT2 ECHDC3 RTN4R LRRC8D NUP107 HTN1 FGD6 PLAC9 KCNK5 TGM7 TMTC3 CHST2 AFAP1L2 KRT78 ATP13A4 GLA PLEKHA6 BST2 MYH10 PPARD SPINK6 CLEC2B LHFPL2 JPT1 SFR1 TRIP13 CXCL8 TRIM55 NLRC5 GJB1 LFNG GJA1 POP1 RPL39L TMEM229B SHFL CCNE1 RCN3 RIPK2 PFDN2 BCL2L12 CYP27C1 IRF3 FOXL2 FCGR3A CA6 BEX4 CDT1 CENPI FOXC2 KRT6B PAIP2B SLC39A4 AP5Z1 HOXA10 BAIAP2L2 TFAP2A TINAGL1 EIF5A2 ACOX2 MED30 SKA1 COL4A1 CPOX MEAK7 ENO2 FCGR2A FPR3 XPR1 ADH1B FZD2 SRC CYP27B1 SERPINE1 SEMA4F GPD1L ASAP1 DUSP26 PRKN ZNF319 HSPA12A NEB FHOD1 LTO1 MMP1 KIF14 GAMT SLC16A7 PLCB4 TMEM250 OSR2 UMPS DEPDC1B DVL3 PSMD11 SPTSSB DSN1 S100A1 SIRPA PPP4R4 SPON2 TNFRSF19 KRT23 NKD2 GDF10 SH3BGRL2 TSPAN10 MYOM2 ANXA5 CLDN11 PAQR4 ABCD1 ADAMTSL2 CAD CHORDC1 DUSP9 KLK11 TTK MYL2 ITGA1 XXYLT1 GLIS1 CTSK SMIM5 TSHZ3 CP HENMT1 STATH OIP5 SNRPB PLP1 TCAP VAV2 TAPBP BCAS1 GSDMC UCP3 MFAP2 ADPRHL1 EMILIN1 TES NCDN ADGRF4 HTN3 EXT2 MSN DLX2 TMEM52 TP63 PLCG1 SCNN1B CYRIB ELF4 BMP3 CYP2F1 COPZ2 MSLN CLU SCD5 OSBPL3 AGT H2BC5 GZMB INMT H2AC13 SMR3B CXCL9 IFITM3 NTM LPCAT2 FAM241B ASF1B CIDEC SLC38A3 SCARA5 TOP2A SLC28A3 VEGFD GINS1 HJURP BRMS1 EPHB4 H2AZ1 PHKG1 FXYD1 NMB IGFL2 SAMD5 PCOLCE WFDC5 RPN1 RAB31 TEDC1 GSTP1 WDR76 PLIN4 SNX10 TMC7 TBC1D2 DKK1 CDK5R1 STRA6 EMC1 ENTR1 CDCA7 IFIT2 VSIG8 MCM2 POF1B CALB1 CTSB IGFBP5 ERFE KRT9 SPINDOC IL7R TMEM150C TENT4A BNC1 BIRC5 VEGFA CIP2A CHAD PTGFRN SAE1 SELENBP1 TPCN2 TAF1A MMP7 HSPH1 COQ8A AFAP1L1 ACHE EDIL3 ITM2A TAF2 MCM5 UGT1A7 ADAMTS7 SPHK1 SLC2A1 ZNF697 FZD6 EGFR LIMCH1 CSF2 ZBTB16 GGT5 ABCA12 PROM1 MTFR2 SPC25 CAB39L PVR ENO3 PLIN5 GPR39 MIIP MED10 TRIM59 ACVR1 KRT14 CEACAM19 HAUS8 HAS2 KRT16 MMP13 ELF3 STON2 TMSB10 DARS2 NACC1 SRPK2 CCN4 EIF4EBP3 PGF PI16 IFIT5 FAM3B FOLR1 NELL2 GATM ADIPOQ MB21D2 SNX31 EXO1 TLX1 MMP14 ANGPTL1 RPL3L TGFBR3 LRRC15 WARS1 PNP CMIP FANCG MAOB PDPN SLC15A3 NRP2 CCL19 STIL ZNFX1 TCEAL2 SPARCL1 PLEC DPP3 CSAG1 PLEKHB1 BPIFB1 MGLL PTDSS1 ADTRP ST6GALNAC1 LRRC42 TEDC2 SKP2 ZWILCH COX6A2 NCMAP FOXF2 CMKLR2 CLEC3B GLI3 FAM3C MMP11 MIF APOD TANC2 GALNT6 NETO2 PODN SPINK7 LPAR3 UBE2L6 ADHFE1 LPO DAPL1 RORC MAP4K4 RRM2 F10 FANCA FANCI SAMD9L GDPD3 VRK1 S100A3 ICAM1 PPP1R1B RAC2 JOSD1 HORMAD1 CAPN14 GGH BEX2 KLHL41 C3orf52 STAT1 CCDC160 SHCBP1 SLC20A1 LAMB4 MICALL1 MTBP JCHAIN MAPK6 LDHD ADAMTS15 HIF1A ACTN2 CHI3L2 ZNF469 ITGA5 UBE2S STEAP1 CCL28 FEN1 COL7A1 HR KPLCE H1-10 LRP12 KRT19 ADAMTS14 HOXA5 GMPR SRL CENPE IL2RA HROB TPST1 CEACAM5 LRFN4 RFC3 EDDM13 MAP4K2 H4C9 IQGAP3 DEPTOR LMOD3 ITM2C HOMER3 FCGBP SPP1 FADD LRRC8C CCL2 GPC1 PEG3 CEMIP2 XRCC4 LASP1 KIT CENPO BCAT1 CD70 KIF4A SAA2 FLRT3 TIPE1 GJB2 PDIA4 DUSP7 CRISP2 ARSF TIMP4 CDC25A MOGS VSIG2 MYO9B CDSN RECQL4 ODC1 SKA3 TCEAL9 PTK7 B3GNT4 MICB COL17A1 ARL6IP6 ADA ABI3BP TBL1XR1 CCL20 RND1 CCL11 CRNN SLC11A1 HLA-F RAB38 SLC27A6 MYH11 SLC25A34 CPXM1 PIEZO1 STK17A LIMD2 FITM1 MYADML2 LAMC2 ITGAV PLSCR1 FAAP24 CDCA7L DEGS2 ADAM17 DNA2 CA3 DTX3L MFHAS1 PADI3 COL1A1 DHRS7C CKS2 MYO5A GBP1 SLC16A6 MAD2L1 TRPV3 SLC38A5 HEYL TNNI1 CFTR ENTREP1 PRKAA2 SDK1 EYA2 DNAH17 ATP1B3 CDR2L COX7A1 LGALS7 TONSL KLF7 TNS1 SYNM HPGD PSMC3IP OCIAD2 IGFL3 RNASE10 ATP2A1 MLPH GSDMB EDARADD PYGL CENPH CDH3 CCL14 KNSTRN GINS2 RHEBL1 TP53I13 CSPG4 IQANK1 NRBP2 POLD1 SULF2 DTYMK PNMA1 FABP6 PSCA HTATIP2 WNK2 XCL1 PDGFRB ENAH ANLN F2R PLOD3 ADCK5 TRIM63 SAMD1 SNAPC1 BMPR1B HSPB8 GOLIM4 CMA1 ADAMTS2 PSMB9 CHEK1 ANK2 CRKL HOXC11 RPTN XIRP1 CLDN10 ATP6V0A4 PRR5L PLPP3 BRAT1 MMP10 VIT KIAA0930 NMI ABCA8 PPFIA1 BMAL2 EXOSC4 MOB3A TMOD1 NLGN2 NKX2-3 NEIL3 FGF10 KIF20A FNDC1 SNAI2 NRG2 GLS LPL TMEM184B BICD2 SOD3 P3H2 MAD1L1 PGGHG MT1A OGN ID4 MYO18B GLIPR1 FOXA1 CHL1 KRTAP3-2 NID1 GREM2 POLE2 MCM6 SPTB FSCN1 APOBEC2 SGO1 UCN2 CDH24 PADI1 ADORA2B HLTF NCBP2 AGFG2 BFSP1 CLDN3 RPE65 HKDC1 FEZ1 PPT1 IL1B NEBL SLC2A4 ACOT9 RFWD3 PEDS1 SOX15 ASPHD2 WFDC2 DHX58 ULBP3 SPATS2 KIFC1 C1QB MMP12 MNMIP1 IGFBP6 SAMD9 CLCA2 JAG2 LCN2 KRT36 CDK18 NID2 TMEM92 MMD SMS ATP6V1B1 APOBEC3B NME1 PPP1R3C SLC38A7 CST2 FOXD1 LARGE2 DNMT1 VWA5A FAM219A GIPC2 MCM8 SLC13A2 GSDMD MUC5B C1S APOBEC3A GNB5 UNC5B MAGEA3 SHROOM3 L3HYPDH LGALS1 SFTA2 LAMC1 PRH1 MSANTD3 UNC45B MFSD6L ERF MELK E2F7 CLMB NOS1 CYP27A1 SERINC2 C1QTNF6 SEMA3C RNF19B IL36RN MT-ND5 ALG3 SH3TC1 DDAH1 TCF3 HOXB9 TSPAN12 CSRP2 ODAM FAT1 BUB1B TNNI2 GNAI1 KRTAP13-1 TMEM238L CAVIN3 FBXO6 LAMA5 FAP NUCB2 RPA3 ODF2 ARFGAP1 RHOC LGALS3BP C16orf89 GPR153 SLC44A4 PAPLN PTAFR FLNA COL4A5 MT-ND6 SLC7A8 GBP5 ABL2 LOX KRT10 C1QTNF12 ASB5 LTBP1 SEC61G AHNAK2 STX6 RIN1 CIT IFI27L2 HLA-G ITGA3 PRSS3 CKAP4 PSMD2 TGFB3 AGBL1 NUDT1 OLFM2 NCAPD2 ANGPTL7 NPBWR1 C11orf24 POLR2H CLEC11A AATF SLC39A6 CMTM3 CPA4 CCNF RUVBL1 LRRN4CL GAST EEF1A2 SGCA HOXC10 PIP GPC3 CHST15 SMOX TYRP1 ELAPOR1 PTPN12 CCL18 ITGB1 AQP4 COX6B2 IGF2BP1 NCAPH H3C10 PAX1 AIF1L ANXA8 EPHB2 BMP1 TMEM171 RHBDF2 RHOD USP18 FRZB ERN2 MYOZ1 CXCR2 PUS1 SPNS2 SGO2 BPGM ATP13A2 SLC6A11 PLEKHG4B DCAF15 VCAN TRPV6 ECT2 AKAP19 KIF18B MAPT PSORS1C1 HMMR ORC1 KLK12 VEGFC TTYH3 EHD2 USP2 KDM5B COL6A2 MTSS1 CD86 PKDCC ROR2 HMGA2 COL11A1 CLDN17 MT2A FBP2 ADCY7 SNRPN ARHGEF1 DUSP10 MMP17 SPRR3 FXYD5 PLEKHS1 AEBP1 PARP12 CLEC7A PHLDB2 COBL FAXDC2 HAS3 ZNF114 FRMD8 PKM PCNX3 RBP1 TNFSF4 SPATA18 FTL CFAP251 LPIN1 ACADSB B4GALNT1 EFNB1 LHX1 GJB3 TAGLN2 RNF208 SPRY4 KRT3 SH3BGR LRRC26 PPP1R1A ACP3 FBXO2 AJAP1 ACLY RAI2 WDR54 GJB6 GJB4 MYL1 SEMA3G S100A10 CSRP3 SLC16A1 PLK1 QSOX2 CHN1 IL12RB2 C1orf115 PEBP4 PSMB2 TCOF1 SCD DKK4 HMGA1 BAK1 OLFML2B TMEM132A EPSTI1 FUT2 SPECC1 MMP2 PARP9 STK3 CCT5 MXRA5 HSPB7 CDO1 FANCE PFN2 RNF213 LRG1 ITGB6 IGF2BP2 SPX PLEKHG2 APLN CENPM CASP8 NFIX GPR176 PSMG3 ADAM19 MKI67 CCN6 LCE3E SLC39A13 SLC2A9 KLF15 PTHLH PSMB8 TCEA3 GRIN2D SLC36A1 RUNX3 IL4I1 SLC26A6 MRGBP ARRDC4 LAMA1 PDZRN3 EXT1 NICOL1 FBXO41 CSNK1E PLOD1 ENO1 CIBAR1 ERCC6L PYCR3 GDPD2 VASP SPRR1B TCFL5 PDIA3 PDLIM3 RGS4 CHPF YWHAH MUC15 RAP2B HOXA1 SYNPO2L THBS2 ALDH1A1 BPIFB2 CTTNBP2 TLE2 POFUT1 S1PR5 COL6A1 KPNA2 RAB34 TDO2 EPHX3 MET THSD1 ATP6V1C2 KIFC3 GRP CKAP5 MCM10 ARHGEF39 SCGB1A1 GJC1 CHPT1 SCNN1A KIF11 DSCC1 HOXC9 UPP1 UBE2C OAS1 FJX1 ENPP5 DDX39A CDC45 OLFML2A PDIA5 SLN GPR137B ADAMTS12 CD248 GPD1 SMPX CYP4B1 CSAG2 AREG GPR4 SLC38A2 PNPLA7 TMEM138 SUGCT CAND2 TRPM2 BAX PMEPA1 HOXD11 MANSC1 KCNJ11 SLC26A9 TM7SF2 IFI35 DIPK1A SERPINB7 FBXL6 NMRK2 PCLAF RHCG NIPAL4 CERCAM MYH14 CCNP TXLNB SHISAL1 PPM1L MTERF3 RSAD2 PRPF4 DLK1 AGR2 MMP3 ADM SFXN3 SCARA3 CRYM UPK1A STAC2 NDE1 CENPN SLC19A1 DMD CYP4F12 OLFM4 CRTAC1 YIF1A DDIAS CHRDL1 DCBLD1 FNDC3B SLC1A1 CAV2 CARD11 TMEM125 USB1 HOXC8 PI15 CDC25B SCGB1D2 SLC16A3 PLAAT1 NAT14 CENPU LAMA4 H3C4 PLCB3 SPARC MAZ XAF1 CAPN6 SLC7A11 CRAT C18orf54 FOS TXNDC12 CCT6A DBF4B KIF26B KRT17 PBX1 WNT7B TUBB LAMB1 LRRC2 CKMT2 LRR1 SLC1A5 ACOT7 MYO1G BTC MUC20 FOSL1 S100A12 CPSF1 LRRC8A ASB11 MATN3 NT5E DQX1 PGCKA1 MYZAP ICA1 INTS8 MCM3 RSRC1 HOXD8 MUC21 TCHH DCT RAD21 MEX3D CCNA2 KIF23 CTSL CAPG PRH2 TNNT3 SCIN TTN PHYH HOXD9 OAS2 KLK1 NUP85 PXN HRC P4HA1 LAD1 HOXA11 C5AR1 B3GNT6 XRCC2 BTN3A3 SCGB2A1 NSD2 H2AC11 ZNF844 NRSN2 ZSCAN18 PTPRZ1 ASCL3 RBP4 PHYHD1 CD276 LRRC59 CNTFR SORBS1 SCARF2 OLR1 SPOCD1 IL36G FOXK1 ABCA1 POSTN MAGEA11 TPD52L2 FAM3D ORC6 PDE7A H2BC11 COL5A2 LMNB2 PKMYT1 CYP26B1 IRS1 TM4SF19 CILP KRTDAP CEACAM1 BICD1 THRSP CDK2 SASH1 CSN3 C1orf216 MPZ CHSY3 SLC39A14 H2BC17 DES S100A7 TMC5 IFIT3 FCER1A PAK2 SLC5A1 FADS3 CAMK2N2 NAGS NUP37 WNT10A ABCG1 CST5 DPT PPDPFL SCO2 VDR DLGAP5 P2RY6 CKS1B ALDH6A1 TCN1 CRISP3 CTSV EHF HJV ABCC1 GAS7 FUT6 CNGB1 RFTN1 BRIP1 OBSCN CYP2C18 CDKN2A LY6E RELT CYSRT1 SLC52A2 F11R FKBP10 SACK1H MYH7 MYBPC2 CYP2J2 FBXO45 IFI16 ELF5 HOXD10 BASP1 PDLIM7 PRR4 GINS4 SLC3A2 PLAAT3 AP2M1 FBXO40 CDCA8 RGN PRELID3A OASL CDNF NPPC TTC9 WNT7A MUSTN1 CHST9 MSC CTHRC1 PCDHGC5 PCDH1 DCAF13 LGR6 HMGB3 NXPH4 TNXB IMPDH1 FOXI1 FDCSP NUF2 IER5L GOLGA7B CDH11 CDK1 MCM4 MX2 CBX2 PIF1 TRIB3 FAM91A1 ARID3A CLCA4 CA9 RGS19 CAPN5 ATP6V0E2 ANTXR2 SGCG FSTL3 RBM24 LBH MYLK3 DYNAP STARD4 IGSF10 GFI1 MYBL2 LOXL2 CYP3A5 PANX1 RIGI KRTAP13-2 BORA YEATS2 CCSAP IRF6 UAP1L1 FMNL2 PRR27 DNAJB11 GALNT5 CD207 OGFR DSG3 EXTL3 TESC TGFB1I1 SAC3D1 POLA2 ANKLE2 COL27A1 SMTNL1 CENPF TYMP PGM5 LDOC1 DNMT3B HERC5 PML PHF19 PLA2G2A AZGP1 LHX5 PPP1R12B KAT2B AGPAT4 CCNA1 LIMA1 ACTG2 PDP1 DCUN1D5 CA2 PLEK2 GSDME CX3CR1 KRTAP3-3 SMC2 PRSS23 NOCT HTRA3 ITGA11 HTRA1 SERPINB5 B4GALT1 ADISSP LAMB3 TGM3 CD164L2 PACC1 CEP131 PHLDA2 KRT75 ALOX12 HMGB2 CTLA4 TSKS RECQL SLC52A1 MARK1 BCAM PSRC1 RTTN MED15 THEMIS2 JAG1 ITGA2 FYCO1 B2M PCNA PTK2 GPR87 SPINK5 HELLS KRT33A GPR68 RNF217 TPM2 KLHL40 NUP155 CALML6 MTHFD2 PLEKHG5 PPL IKBIP LDHA EFHD2 LSR ICAM5 PTGDS PCDH7 HES2 NDC80 PLN ACKR1 AXL PIP4K2C CENPL ARHGAP11A NREP RAD54L CRACDL GGT6 SOCS1 SORCS2 IL1RAP PLAC1 TMPRSS11A COL4A2 CCDC14 S100A2 RHEX TMT1A FOXP3 SERPINA5 SLPI CKM FSTL1 MAL FADS1 LILRB4 LMOD2 CACNG6 IRX4 IGF1R KIF18A PLXND1 SKAP2 SMTNL2 RTKN DEPDC1 SFN GNGT1 AKIP1 LYPD1 CCNL2 ACP5 MINPP1 EPPK1 FUT3 GCNT3 TIMELESS CXCL12 PCP4L1 DUSP6 PRIM2 AQP5 TUBB3 BICDL2 KRT7 MYO1B MX1 ETV4 CAVIN2 TYMS GJB5 CKAP2 MYF6 ATP13A3 ARHGEF26 CREG2 HOXB7 COL16A1 RAI14 FOXS1 GPT FLRT2 LMNB1 EIF2AK2 SPRR2G ANGPT2 EN2 AMTN MN1 POPDC3 IRF7 DDX60 PKP1 MAGEA4 PAICS CXCL13 CD109 P4HA3 STIP1 SERPINH1 PXDN APOC1 SLC17A9 PBK TF SMIM3 TRMT112 SEMA4B FADS2 GALNT16 AGO2 DSG2 CACNG1 MDK MND1 CYP4X1 ZNF532 CD44 ADAM8 PLA2G7 TICRR MARCKSL1 ZNF707 CHST11 IL11 CAPN3 P4HA2 B3GAT3 DUSP29 TCF19 SERPINE2 SMYD1 KHDC1L MASTL BSPRY MGP AGR3 IRF9 SELENOP LCE3D PADI2 STMN1 LHB P3H4 FAM180B VWA2 RNASE7 NABP1 VOPP1 DTL CLDN8 GPT2 H2AC7 TGFA GALNS RRAS2 CACNA1S NUDCD1 NUSAP1 DLX5 TAP2 KRT5 OAS3 PTN NCAPG PLAU ITPR3 STEAP1B PIMREG SCNN1D POC1A ULBP2 CLPTM1L PLK4 CLEC10A PRSS27 MBOAT7 SCN4A FOXN2 HELZ2 IRAK1 MDFI SMARCD3 TMEM54 YWHAZ KLK13 SLC25A23 CAV1 CENPK MORC2 EMILIN2 REEP4 SEC14L2 XIRP2 AKR1C3 PCED1B EGFL6 KRT4 EXTL1 CHAF1A BOP1 ABRA C15orf62 ITGB4 KRT32 SKIL KRT6A FBXO5 GPNMB PRNP GABRE PPP1R18 UBA6 FMO2 NAV1 FKBP14 MTFR1 COL12A1 KIF2C ZDHHC12 LMOD1 TUBA4A SUSD4 IL20RB COL8A1 NIPA1 TJP3 CORO1C PYCARD ENTPD7 FLNB PKIA TNFRSF4 TNNC1 FAM111B MCUB PDGFA COL10A1 GMNN TRIO KREMEN2 ABO OSR1 SDS ANP32E PRB4 C6orf141 KNTC1 MMP19 IL24 HLA-C NRIP3 FHL1 ANKRD35 SLC25A22 DKK3 KIF15 CHPF2 MFSD12 TCIRG1 BUB3 FOXL1 ACER1 MGME1 SLC7A5 SPAG5 FNDC5 PDK4 AADAC GLYATL2 TOP1MT MELTF GALNT2 RANGAP1 RFC5 WDHD1 GNA12 TMC8 FAM89A ACTL6A EMP1 ADAM12 MSMB CSAG3 RGS20 HSPA5 TGFBI SMCO1 ENPP3 LRRC3 GTSE1 SH3BP1 PLAUR CAV3 GPR158 TSPAN15 IDO1 SP140L RFLNB XPO5 PRF1 LRP8 CLIC6 PRKDC AURKB TUBG1 IFI44 LY6K TFRC MYOZ3 ARAP3 MST1R TUBA1C RALB BAIAP2L1 C10orf71 TGFBR1 HS3ST6 AKR1B15 ACTA1 H2AC8 KIF22 FABP3 PYGM P3H1 CAP1 BUB1 FUCA2 IFNE STX1A SLC2A6 KIAA1549L IL1A PLS3 CHRM1 SCNN1G PFKFB4 PI3 SPDEF PTTG1 PFN1 SELP PLOD2 FBXL19 IFITM1 PROC COL5A3 CLMP IFI27 FBN2 IGSF3 C9orf152 FAM111A PLPP4 MYOT APOE NDRG1 STAT2 BEX3 ATP1A2 GM2A TENM3 TRAM2 PLBD2 BOC POGLUT2 MMP28 RRM1 RAD51AP1 COLGALT1 GNLY GREM1 SKA2 HASPIN FCER1G PODNL1 TEAD2 SENP5 TFF3 ACACB TGFB1 CA12 KRT76 IL36A CEP72 DDX11 FOSB NPNT SYPL2 EME1 EZH2 WNT2 TROAP CLIC5 RASL11B GNA14 CLIC4 FBN1 RYR1 PRB3 STAC3 DEK CCL3 CEACAM7 SLC6A2 LAMP5 DDIT4L PIK3CD XRCC3 HOXD13 GYS2 APOL1 SH2D5 ZNF281 SCGB3A1 LAMA3 RRAGD BCAR1 CKAP2L FBLIM1 COL1A2 ALDH3A1 RGMA GPX3 TNFSF10 SH2D2A ISG15 CHDH B3GNT9 NFE2L3 MPC1 GALNT12 SOX12 TMPRSS2 PAG1 NECTIN1 SNRPA1 CALU PTGS2 GALNT18 PTPRH ASB12 EDN3 MARK3 KIFC2 HOXC4 TMEM158 MRPL47 KIRREL1 TFF1 ENDOU KRT85 HOXC13 HPRT1 GPR161 ATP2C1 TOX2 CHTF18 CASQ2 RAD51 SGPP1 CXCL11 LPAR2 CHST7 ZBTB7C FOXM1 RCC2 TNFRSF12A SIGMAR1 FN1 ZP3 C6orf58 SLC44A5 CNTNAP2 H2BC9 SMC4 SYT8 RAB32 SIM2 PLXNA1 ISG20 SMTN HTR7 RANBP1 HSD17B6 MYL11 RBL1 LAG3 BRIX1 KRT84 TENM2 ASPRV1 COTL1 TPX2 ARFGEF3 MAD2L2 MRPL13 C1orf74 PAX9 WIF1 SP100 HERC6 DIAPH3 CCNB1 BCAS4 OPRPN ALDH1L1 ANXA8L1 SEMA7A C1QC KIF3C NUTF2 CEP55 CDCA5 AMPD1 AP1S1 PROCR ZG16B TMEM178B APBA2 ERVMER34-1 LIMK1 ARL14 IFIH1 CNPY4 HMGCS2 SULF1 IL34 ASPM DLX1 NR3C2 CLCNKB TFG CST4 BGN TMEM63B CDK9 KIF20B GMPS THY1 GFPT2 FST ANO1 RFC4 SFRP1 KLHDC7B EGR1 KDM1A GPR15LG CEACAM6 CD24 CDCA3 MYO5C HES4 NEK6 FAM149A GALNT10 CGAS MAGEB2 MARVELD1 LUM TOPBP1 ZIC5 UBE2T MITF ARSI SLAMF8 SMR3A DBF4 CALR CALD1 NT5C1A FKBP9 TUBA1B SMARCD1 PRC1 CYP11A1 MYOM1 B4GALT2 LDB3 MYH6 HAP1 PRR9 F2RL1 BRCA1 CCL26 LYZ BLOC1S3 SPC24 ISLR ELN PRELP ATAD2 HSP90B1 FAM171A1 ACKR3 PLIN1 HDGF MB PPARGC1A GDI1 KNL1 E2F1 DUSP14 MFAP4 COL8A2
Column: DataSheet_3.xlsx-TCGAdiffLab-Genes
Caption: TCGA-OSCC dataset and 2,217 DEGs in the GSE30784 dataset ( Figures 3A, B and **Supplementary Data Sheets 3**)  DEGs between OSCC and normal samples in TCGA-OSCC dataset  Click here for additional data file

Paper: PMC8921988 (part 1 of 2)
